Paper: PMC7457244
Source: Rummagene, which extracts columns of genes from supplementary tables. Genes are given as human symbols even where the study used another organism, and not in the table's order.

Column: 13045_2020_Article_951.nxml--Categories
Caption: There are more than **1**  m6A modification-related factorsWriterMETTL16METTL5ZCCHC4EraserALKBH5ReaderYTHDC2YTHDF1YTHDF2YTHDF3IGF2BP1/2/3hnRNPC/hnRNPG
Genes (8): YTHDF1, METTL5, ZCCHC4, YTHDF3, METTL16, YTHDF2, ALKBH5, YTHDC2
